Gene lists read by software from the paper's tables and supplementary files (Rummagene). Names were converted to human gene symbols, whatever the organism studied; row order is not kept.

Genes (13): RPS25, RPS15, RPS5, RPS20, RPS13, RPS17, RPS16, RPS23, RPS21, RPS24, RPS18, PSMD1, RPS19
Column: 330_2020_6798_MOESM1_ESM.docx-1-Search_ID
Caption: (DOCX 269 kb)

Paper: PMC7338280
